Paper: PMC4558268
Source: Rummagene, which extracts columns of genes from supplementary tables. Genes are given as human symbols even where the study used another organism, and not in the table's order.

Column: v1.xml-Table_1-Unnamed_0
Genes (6): GABRA2, GABRA4, GABRB1, GABRD, GABRG1, RBFOX3
